Source: Rummagene, which extracts columns of genes from supplementary tables. Genes are given as human symbols even where the study used another organism, and not in the table's order.

Genes (508): ABAT, ABL1, ABLIM3, ACER2, ACSS2, ADIPOQ, AGO1, AGO4, AIM2, AIRE, AKT1, ALDH1A2, ALDOA, ALG14, AMBP, AMER1, ANK2, ANK3, ANKS1A, ANO6, AP3D1, APAF1, APPL1, APRT, ARF6, ARHGAP17, ARHGDIB, ARHGEF10, ARID5B, ARL5A, ASIC1, ATF7IP, ATP1A2, ATP1A4, ATP2B1, ATP6V0C, ATP6V0D1, B3GNT7, BAIAP2L1, BARHL2, BBS4, BEND6, BEST1, BHLHA15, BIRC2, BLOC1S1, BMP2, BNIPL, BOC, BRK1, C5AR1, C5AR2, CACNA1C, CACNA1S, CACNG7, CAMSAP3, CATSPERD, CAV1, CBL, CCDC22, CCDC40, CCL20, CCL5, CCNE2, CD19, CD200, CD274, CD36, CD38, CD44, CD81, CD83, CDC20, CDK5R1, CDT1, CELSR3, CEP57, CERS2, CHMP2B, CHMP7, CLDN1, CNOT1, COL20A1, CRAT, CRIPTO, CRISP1, CSNK1D, CST5, CUL4A, CUL4B, CX3CL1, CX3CR1, CXCL8, CYBA, CYLD, CYP8B1, DAG1, DBH, DDAH1, DDX1, DEFA4, DEFB125, DISC1, DKK1, DLG1, DLL4, DLX2, DNAJC15, DNAJC30, DNMT1, DOCK5, DPF2, DPP10, DRD5, DROSHA, DUSP1, DUSP26, DYRK1B, EAF2, EDN3, EFNA1, EFNB3, EGF, EGLN1, EIF4EBP1, EML1, EP300, EPB41L5, EPHA1, EPO, ESPNL, EXOC4, EXOSC10, F2RL1, FA2H, FASLG, FBXO2, FBXO31, FBXW7, FCGR3B, FER, FGD2, FGFR1, FGFR2, FIP1L1, FKBP1B, FLG2, FLRT2, FOXC1, FOXC2, FOXG1, FOXH1, FOXO3, FPR2, FRK, FUT8, FZD4, G6PC1, GABPA, GAS6, GATA3, GATA6, GBA1, GEMIN2, GGA2, GHRHR, GNA12, GNAT3, GORASP2, GPATCH2, GPD1, GPI, GPX1, GRIK1, GRINA, GSDME, GSX2, GTF2E1, GTF2F1, GTF2IRD2B, H1-1, H1-3, H3C15, H4C1, HAS3, HDAC2, HES3, HIPK4, HLA-DPB1, HMGB1, HMOX1, HPGD, HPRT1, HS2ST1, HSF1, HSPA1A, HSPA1L, HTR2B, IDH1, IFNA16, IFNG, IFNGR1, IFNK, IFRD1, IGFBP3, IGFBP7, IHH, IL17RB, IL2, IL6, INPP5K, INTS11, INTS13, IP6K1, IREB2, IRS1, IRS2, ITGAV, JADE2, JAG1, JARID2, JUN, KCNA10, KCNJ10, KCNJ11, KCNRG, KCNV2, KDM1A, KIF24, KLK5, KRT1, KRTAP19-4, KRTAP5-7, LACRT, LAMA1, LAMA5, LEF1, LHCGR, LIF, LIG4, LILRA4, LILRA5, LIPK, LMAN1, LMO2, LRP6, LRRC52, LUC7L3, LYAR, MACROH2A1, MAD1L1, MAD2L1, MAG, MAL, MAP10, MAP2K7, MAPK10, MAPK14, MARK3, MAS1, MB, MCU, MEF2C, MIA3, MICAL1, MICAL3, MIIP, MLH1, MME, MMP9, MPC1L, MRM1, MRPS27, MTA2, MTOR, MYH4, MYOC, MYOCD, MYOD1, MYT1L, NAB2, NAGLU, NARS2, NCK1, NDFIP1, NDNF, NDUFB10, NDUFS5, NEK2, NETO1, NEXMIF, NFE2L2, NID1, NIPBL, NKX2-5, NLRP10, NLRP6, NOS1AP, NPM1, NPPA, NPR1, NR2F2, NR2F6, NR5A1, NR5A2, NRP1, NRP2, NRXN1, NSDHL, NTRK3, NUMA1, NUMB, NUP205, NUP210L, NUP54, NUP85, ODAD2, ONECUT2, OPRM1, OR10A4, OR1B1, OR52E5, OSM, OXA1L, OXTR, P2RX2, P2RX4, P2RY1, PACSIN1, PAFAH1B1, PAK1, PANX2, PCSK9, PEBP1, PF4, PGAM5, PGLYRP1, PHAF1, PHPT1, PIN1, PIPOX, PKD2, PLA2G2A, PLCB3, PLCH2, PLSCR3, PLVAP, PLXNA4, PLXND1, PML, PMS1, PNKD, PNPLA2, PNPLA8, POFUT2, POR, PPFIA2, PPP1R9B, PPP4R2, PRKD1, PRKDC, PRKN, PRMT1, PRMT7, PROX1, PROX2, PRSS12, PSMA1, PSMC3, PSME2, PTGES, PTGR1, PTGS2, PTPRC, PTPRK, RAB5A, RAB8A, RAC1, RAD23A, RAD54L, RAF1, RAG1, RALGPS2, RANBP1, RASA3, RB1, RBM22, RELN, REM1, RET, RETN, RFX4, RGS10, RHBDD3, RHOJ, RIOX2, RMP64, RNF212, RNF6, RORA, RORC, RPL12, RPL13, RPS19, RRM1, RRS1, RTRAF, RUFY3, RXRA, RYK, S100A10, S100A13, S1PR1, SCN7A, SCRIB, SDCBP, SECISBP2, SERPINA4, SERPINB5, SERPINE1, SFN, SFRP1, SFRP4, SIRT1, SKOR2, SKP2, SLC16A3, SLC1A3, SLC24A2, SLC25A48, SLC26A4, SLC44A4, SLC6A4, SLC9A1, SMURF1, SMURF2, SNAI1, SNAP25, SOCS1, SORT1, SOX3, SPAG8, SPAM1, SPATA31D4, SQSTM1, SRD5A2, SRPX, SSBP3, SSBP4, ST13, SYK, SYP, TBX3, TENM4, TFRC, TGFB1, TGFB2, TGFB3, TGFBR2, THADA, THY1, TICAM2, TLR5, TLR8, TMEM64, TMEM67, TMOD1, TNFRSF1A, TNFSF13, TNFSF14, TOGARAM1, TOR1A, TPD52, TRAPPC4, TRIB2, TRMT5, TRPM4, TSG101, TSPO, TTBK1, TTR, TULP3, UBA52, UBE2G2, UCP1, UGGT1, USP13, USP30, UVRAG, VAMP2, VAV1, VIM, VPS4A, VSIR, WASF1, WNT3A, WNT5A, WNT7A, WNT9B, XDH, YEATS2, YTHDF3, ZBTB7B, ZCCHC12, ZFP36L1, ZMAT5, ZMIZ1, ZNF93
Column: bt-30-1-98-supple2.xlsx-GO_BP-Unnamed_258

Genes (508): ABCA2, ABHD6, ACSS1, ACTN1, ACTN2, ADA2, ADIPOQ, ADRA1A, ADRA2C, AGT, AGTPBP1, AKR1D1, AKR7A2, AKT2, ALK, ALX1, AMACR, ANK3, ANO1, AP1M1, AP3D1, APEX1, APOA2, APOBEC1, APOBEC4, APP, AREG, ARHGDIG, ARHGEF10L, ARHGEF15, ARID2, ARIH1, ARNT, ARRB1, ARRB2, ASH1L, ASMT, ASPA, ATOH1, ATP1B1, ATP5F1A, ATP6V0A4, ATP6V1C1, ATP6V1F, ATP8A2, ATP8B3, ATR, AZGP1, BABAM2, BAX, BBS7, BCL11A, BCL2, BCR, BDNF, BGLAP, BID, BMP5, BMP6, BMPR1A, BRD4, BTG1, C5AR2, C6orf89, CABYR, CACNA1D, CACNA2D1, CACNG8, CACUL1, CADPS2, CALY, CAMK4, CASP3, CASP9, CAV3, CBLB, CCBE1, CCL11, CCN1, CCNE1, CCP110, CD320, CD36, CDK1, CDK12, CDK5RAP1, CELSR2, CELSR3, CHD5, CHMP5, CLASP2, CLDN9, CLEC4D, CLEC6A, CLIP3, CNIH2, CNKSR3, CNOT8, CNOT9, CNTNAP1, CORO1C, CRHR1, CRIM1, CSNK1E, CTNNA1, CTNNBL1, CUL3, CUL4A, CXCL17, CXCL6, CYBA, CYP26B1, DDN, DDX3X, DEFA1B, DEFA5, DEFB1, DEFB128, DGKQ, DGLUCY, DHODH, DHX36, DIAPH1, DISC1, DISP1, DLL1, DMBT1, DMRT1, DNAJA1, DNAJC1, DNMT3B, DOCK4, DPYD, DTNBP1, DUSP2, E2F1, E2F4, ECSCR, EDEM2, EFNA1, EFNA5, EGFR, EIF2S3B, EIF4EBP2, EPHA10, EPHB2, ERBB2, EXO1, EXOC2, EXPH5, FBXL18, FBXL6, FBXW8, FCN1, FERMT1, FES, FGF20, FGFR1, FGFR2, FGFR4, FMN1, FMOD, FNIP1, FOXL2, FOXP3, FPR1, FRZB, FSCN2, FSCN3, FTH1, FTL, FURIN, FYN, G6PC1, G6PD, GABRA1, GABRB1, GAL, GCG, GCLC, GDF15, GDF3, GFI1, GGNBP2, GIP, GLIS3, GPAM, GPLD1, GRB2, GRHL2, GRIK2, GRIN1, GRM7, GRN, GTF2F1, GTF2F2, H1-4, H4C4, HAGH, HELLS, HERC5, HES1, HEXA, HEXB, HLA-E, HMOX1, HMSD, HNMT, HPS4, HRG, HSD17B8, HSF1, HSPA1B, HSPA5, IDH2, IFNA17, IFNGR2, IFNW1, IFT57, IGF2R, IKBKG, IL10, IL1A, IL1B, IL1RAPL2, IL21, IL2RA, IL3, IL33, IL4R, IL6R, INO80E, ITGA1, ITGAV, ITPR1, KAT2A, KCNB1, KCNIP4, KCNK2, KCNN4, KCTD21, KDM4B, KDM4D, KDM6B, KDR, KLF4, KNL1, KRIT1, KRT10, KRTAP19-5, KRTAP5-11, LAIR1, LAMB1, LAMTOR2, LAX1, LFNG, LGALS1, LGI1, LHX9, LILRA5, LIPN, LLGL2, LOX, LPAR1, LRP2, LSM14A, LTF, MACIR, MAGI3, MALRD1, MAOB, MAP1A, MAP2K5, MAP3K1, MAP3K13, MAPK1, MAPK12, MAPKBP1, MARK2, MDM2, MECP2, MET, METAP1, MFSD8, MMAB, MMP14, MMP9, MMRN2, MPC2, MPP1, MT-ATP6, MTF2, MTMR3, MYH10, MYH6, MYMK, MYO16, MYOD1, MYOG, NAGS, NCAPD2, NCK2, NDP, NDRG4, NDUFC1, NDUFS6, NELFB, NEUROG1, NGF, NGFR, NLGN1, NOG, NOTCH1, NPPB, NPR3, NQO1, NR1D1, NR4A1, NR5A1, NRK, NRP1, NRXN2, NSMCE2, NSMF, NSUN3, NTN3, NTRK1, OR13H1, OR1J1, OR56A3, OR6C6, ORC6, OSTN, OXCT1, P2RX1, P2RX5, P2RX7, P2RY12, PAFAH1B1, PAK1, PAM, PARD6A, PDE2A, PDE5A, PDS5A, PER3, PHC1, PHF23, PHPT1, PICALM, PKD1, PLA2G4A, PLCB2, PLCG1, PLCH1, PLPPR4, PLXNB2, PMAIP1, PNPT1, POLE3, POLR3D, POU4F2, PPIP5K1, PPM1F, PPM1K, PPP1R3B, PPP1R8, PPP2CB, PPP4R3B, PRDX2, PRKAA1, PRKCA, PRKD2, PRKDC, PRL, PRLH, PRPF18, PRSS1, PSEN1, PSMA2, PSMC4, PSME4, PTCH1, PTCRA, PTK2B, PTPN6, PTPRM, PVR, PXK, PYCARD, QSOX2, RAB13, RAB8A, RAD23B, RARA, RBM11, RBM24, RCC2, REG1A, RETN, REXO5, RFX2, RGN, RGS12, RGS2, RHOA, RINT1, RLF, ROBO1, RPA2, RPL10L, RPL13, RPL15, RRM2B, RS1, RXRB, RYK, SBNO2, SCART1, SCN10A, SEH1L, SEMA5A, SEMA6D, SERPINB5, SERPINB9, SH3RF2, SIAH2, SLAMF8, SLC24A5, SLC2A4, SLC35B2, SLC39A10, SLC6A5, SLC9A1, SLN, SLX4, SMARCA5, SMARCAD1, SNX25, SOX1, SOX9, SPATA31D3, SPTBN1, SPTBN4, SRR, SRSF6, STAP1, STAR, STAT3, SYCP1, SYK, SYT1, TAOK1, TBK1, TCF7L2, TGFB1, TGFB3, TGFBR1, THG1L, THY1, TMEM176A, TMEM259, TMEM64, TNF, TNFRSF14, TNFRSF1A, TNFSF4, TNIK, TNRC6B, TOP2A, TP53, TPX2, TRAF6, TRAK1, TRIM67, TRIP11, TSPAN17, TTC39B, TUBB2B, TWF1, TWIST1, TXN2, TYROBP, UBA52, UBB, UBR4, UCN, UGDH, USP33, USP45, USP9X, UTP4, VAV2, VDAC1, VPS35, VRK2, WASF1, WASL, WDR35, WDTC1, WNT3, WNT7A, WRAP73, WRN, WT1, ZC3H12A, ZFP36, ZW10
Column: bt-30-1-98-supple2.xlsx-GO_BP-Unnamed_259

Genes (508): AACS, ABHD6, ACTN2, ADAM15, ADIPOR2, ADRB1, ADRB2, AFDN, AGER, AGO4, AIF1, AIFM1, AKR1B15, ALDH1A2, ALPL, AMBP, AMBRA1, ANXA1, ANXA8, APOC1, APOE, APP, AQP1, ARF4, ARHGAP40, ARHGEF10L, ARHGEF18, ARL3, ARL4D, ARRB2, ASPM, ASRGL1, ASXL1, ATF4, ATF7IP, ATG16L2, ATOH1, ATP1B2, ATP8B1, AXIN2, B4GALT6, BACE2, BAD, BAG6, BCL2A1, BDNF, BIRC3, BLNK, BMP10, BMPR2, BNIP3, BRAT1, BUB1, BUB3, C9orf78, CACNA1F, CACNB1, CACNG7, CALCR, CAMTA2, CARD11, CATSPERD, CBLC, CCDC3, CCDC85C, CCL21, CCL5, CCNB1, CCNH, CCR2, CD177, CD2, CD27, CD4, CDC42EP5, CDC50A, CDK1, CDK5RAP2, CEACAM1, CELSR2, CEP192, CFAP91, CFC1B, CFLAR, CKAP2, CKAP5, CLOCK, CNOT3, CNTNAP2, CPZ, CST6, CTNNB1, CUL2, CX3CL1, CXCL8, CXXC1, CYB5R3, CYBB, CYFIP1, CYP11A1, DAXX, DEFA6, DEFB130A, DENR, DERL2, DHCR24, DHX36, DHX9, DIAPH1, DLX5, DMTN, DNM3, DOCK3, DOCK5, DOCK8, DPYS, DRAXIN, DUOX2, DUSP3, DVL1, DYNC2I2, E2F2, E2F5, EFNA3, EFNB1, EGF, EGR1, EI24, EIF2AK2, EIF2AK3, EMC10, ENPP1, EPHA2, EPHA6, EPO, ERBB4, ESAM, ESR1, EXOSC4, FAS, FBLN1, FBXL5, FBXO4, FBXO5, FCHSD2, FCN2, FGA, FGFR2, FGR, FHIP1B, FNDC3A, FOXE3, FOXM1, FOXP1, FPR2, FTL, FZD2, FZD9, G6PD, GAB1, GALNTL5, GATA2, GATA4, GBA1, GCKR, GCLM, GCM1, GIPR, GLIPR2, GMIP, GPAT3, GPR88, GRIK2, GRIK3, GRIN2A, GRIPAP1, GTF2F2, GTF2H5, H1-5, H1-7, H4C15, H4C6, HACD3, HARS1, HAT1, HBEGF, HCN3, HDAC4, HECW1, HERPUD1, HES1, HLA-F, HMOX2, HOXA1, HRH1, HRH4, HSPA1A, HSPA2, HSPA8, HSPD1, HYAL2, IFNA21, IFNW1, IFRD1, IKBKB, IKBKG, IL12A, IL18RAP, IL1B, IL23A, IL33, IL4, IL6, ISG20L2, ITGB3, ITPR1, ITPR2, ITSN2, JPH1, KCNC1, KCNG3, KCTD8, KDM4C, KIF14, KIF18A, KIR2DL1, KL, KRT1, KRT76, KRTAP19-6, LAMB3, LEP, LHX1, LIF, LIMCH1, LIMK1, LPGAT1, LRP6, LRRTM2, LSM10, LTBP4, LTK, LTV1, LYN, LZTS2, MAD2L1, MAP1B, MAP3K13, MAP3K3, MAPK1, MAPK3, MAPKAP1, MAPRE1, MCM8, MEF2A, MEGF8, MEIOC, MESP1, MET, METTL3, MID1, MIS18A, MKKS, MLXIPL, MMD2, MNS1, MNT, MRGPRX1, MSN, MSX2, MT-ATP8, MTOR, MYB, MYH7, MYLK, MYOG, MYORG, MZB1, NDE1, NDUFC2, NDUFS8, NECTIN2, NEFL, NFIB, NIPBL, NKX6-1, NODAL, NOG, NPFF, NPHS1, NPPC, NR4A2, NRARP, NUCB2, NUP205, NUP214, OAS2, OIT3, OR1B1, OR4K3, OR56A5, ORC3, ORMDL2, OTOF, OXT, P2RX2, P2RX3, P2RX4, P2RX7, P2RY6, PA2G4, PAFAH1B1, PAK1, PAXX, PC, PCSK9, PER2, PEX7, PHOSPHO1, PIK3C2B, PIK3R1, PIK3R5, PIKFYVE, PKD2, PLA2G15, PLA2G2F, PLA2G5, PLCB1, PLCB3, PLCG2, PLSCR4, PLXNA1, PML, POGZ, POLE4, POLR1A, PPARA, PPFIA3, PPM1E, PPP1R37, PPP3CA, PRAMEF5, PRDM1, PREX1, PRKAA1, PRKCA, PRKCB, PRKN, PRLR, PRSS3, PRTFDC1, PSMA3, PSMA8, PSMC5, PTAFR, PTGER4, PTPN2, PTPN22, PTPN3, PTPRR, RAB7B, RABGGTA, RACGAP1, RAD1, RAI14, RAPGEF1, RAPGEF2, RARA, RB1, RBPJ, RDX, REG3A, RELL1, REM1, RET, RFNG, RFX3, RGS16, RHOC, RHOG, RHOT1, RIC8B, RIMS4, RIPK1, RIT2, ROBO2, ROCK2, RPAP2, RPL15, RPL17, RPL23, RPL26, RPS19, RXRA, RXRG, S1PR3, SAA1, SAMD14, SAMD4A, SAMTOR, SASH1, SCN5A, SDC1, SELE, SELP, SEMA5A, SERPINB6, SETX, SFRP2, SHANK2, SHROOM2, SIAH3, SIGLEC1, SIRT2, SIX3, SLAMF1, SLC16A7, SLC25A5, SLC26A11, SLC6A3, SLC7A11, SLC9A9, SMAD7, SNCA, SNX33, SOBP, SOX10, SOX13, SOX8, SPATA31D1, SPINK1, SPINK9, SPSB1, SREBF1, SRF, SRP9, SRSF1, SS18L1, ST6GALNAC3, ST6GALNAC6, STAB1, STAT1, STAT5B, STOX2, STXBP4, SUCLG2, SUPT20HL2, SYT1, SYT4, SYT6, TAS2R42, TBC1D2B, TBK1, TEX14, TGFA, TGFB1, TGFBR1, TGFBR2, TLN1, TMEM14C, TMIGD3, TNC, TNF, TNFRSF4, TNP1, TP53, TP53BP1, TP73, TPR, TRAPPC11, TRAPPC2L, TRIM15, TRIM46, TRIP11, TRMT2B, TRMT61B, TRMT9B, TRPM6, TSPAN14, TSPYL4, TTC7B, TUBGCP4, TWF1, TXK, UBAC2, UBB, UBC, UBE2D3, UBQLN1, UCP2, USP24, VAX2, VCP, VEGFA, VIPAS39, WASL, WNT1, WNT5A, WNT7B, XBP1, XPA, ZEB2, ZIC3, ZNF580, ZNF804A, ZNF830, ZP4, ZSWIM8
Column: bt-30-1-98-supple2.xlsx-GO_BP-Unnamed_260

Genes (499): AAAS, ABR, ACOD1, ACSM4, ACTB, ACVR2A, ADGRG3, ADIPOQ, AGRN, AGTR2, AHR, AIF1, AKR1B1, AKT1, AMER2, AMN, AMOT, ANGPT2, ANK3, ANKRD1, ANKRD27, ANKRD6, AOC3, AP3B1, APAF1, APOB, ARID1A, ARK2C, ARNT, ARPIN, ASIC2, ATP1B3, ATP5PF, AURKA, AURKB, B4GALT5, BACE2, BAIAP3, BBS4, BBS9, BCL6, BLK, BMAL1, BMP4, BMP6, BNIP3L, BUB1B, CACNA1S, CACNB2, CALM1, CARTPT, CASP3, CASP4, CBR4, CCL11, CCL19, CCL24, CCL3L3, CCNB1, CCT3, CD101, CD164, CD19, CD36, CD40, CD46, CDC27, CEACAM1, CELF4, CEMIP2, CER1, CLASP1, CNOT3, CNOT4, COP1, COPG2, COPS3, CPEB3, CRB2, CRYAA, CSNK2A2, CSTA, CTBP1, CTR9, CUL1, CUL3, CXCL8, CXCR1, CYC1, CYLD, CYP11B1, DAND5, DBNL, DDR2, DEFA1, DERL3, DHODH, DHX36, DHX37, DIAPH1, DLG5, DLX1, DMRT1, DNAJB2, DNASE1, DRD2, DUSP1, DUSP4, DUT, DYNC1H1, DYNC2I1, DYNC2I2, DYNLL2, E2F3, EDN1, EFNA5, EFNB2, EGF, EGFR, EIF2AK1, EMP2, ENDOV, EPHA4, EPM2AIP1, EPN1, EPS8L3, ERCC2, EXOC3L2, EZH2, FABP9, FAM20C, FASLG, FBH1, FBXL2, FBXL22, FBXL4, FBXO11, FCHO1, FGB, FGF21, FGG, FIS1, FKBP1A, FLNA, FLT1, FLVCR1, FOXH1, FOXJ1, FOXO1, FRZB, FUCA1, FYN, GABRB1, GAS6, GATA3, GATA6, GBP1, GLI1, GNL3L, GPS1, GRID2, GRIN2B, GRM1, GRN, GRP, GSTP1, GSX2, GUCY1A1, H2BC12, H3C13, H4C12, HACD2, HAVCR2, HBZ, HCK, HERC4, HES6, HIP1R, HLA-G, HLCS, HMGA2, HMGB2, HNRNPD, HOXA3, HSD17B3, HSP90B1, HSPA1A, HSPA1B, HSPA8, HSPB1, ICA1, ICAM1, ICAM2, IFI16, IFNB1, IHH, IL10, IL12B, IL13, IL17D, IL18R1, IL1A, IL23A, IL27, IL5, INHBB, IP6K1, IQGAP1, ITGA2, ITGA8, ITPR2, ITPR3, ITSN2, JAK2, KAT2B, KCNC2, KCNS3, KCTD4, KIRREL3, KIT, KLHDC10, KRTAP19-7, LAMP1, LATS2, LCE6A, LCP1, LGI1, LHX1, LIF, LIMK2, LIPK, LMNA, LMOD2, LRP5, LUZP1, MAP1A, MAP2, MAP2K4, MAP3K12, MAP3K4, MAPK8IP2, MAPRE3, MBIP, MEF2C, METAP1, MID1, MINK1, MMD2, MMP14, MSH2, MST1, MT-CO1, MTNR1B, MUC13, MYCBP, MYF5, MYH8, MYO1A, MYRIP, NAV3, NCKAP5, NCR3, NCSTN, NDUFS1, NDUFV2, NEDD4, NEGR1, NEUROD1, NHERF1, NIPBL, NKD2, NLN, NLRP6, NMI, NOCT, NODAL, NOP53, NOS1, NOS3, NOX4, NPR1, NR4A2, NR5A2, NT5M, NUDT14, NUP107, NUP62, OPN1MW2, OR10A6, OR13H1, OR4N4, OTULIN, OXTR, P2RX2, P2RX4, P2RY10, P2RY6, PAEP, PAFAH1B1, PAK3, PARP11, PARP9, PCCA, PCGF2, PDGFA, PDPK1, PEX13, PICK1, PIH1D1, PIK3C3, PIK3R1, PIM3, PIWIL4, PKN2, PKP4, PLA2G15, PLCG2, PLEKHA2, PLEKHG6, PLSCR1, PLXNA1, PLXND1, PM20D1, PML, PMM1, POC1A, POLB, POLH, POPDC2, PPARG, PPP1R10, PPP1R12B, PPP3CA, PPP3CB, PRAMEF9, PREX1, PRKAA2, PRKCA, PRKCD, PRKCQ, PRKD3, PRKDC, PRKN, PRNP, PRTN3, PSMA4, PSMC6, PSMD6, PSMD9, PSME3IP1, PSME4, PTAFR, PTEN, PTGS2, PTH, PTPN6, PTPRC, PYCR1, RAB11FIP5, RAB27A, RAB3GAP1, RABGGTB, RASGEF1B, RASL10B, RBL2, RBPJ, RELA, RFX4, RGS2, RGS9, RHOA, RHOBTB1, RHOH, RIC8A, RIGI, RIOK2, RNF34, ROPN1B, RP2, RPL17, RPL18, RPS27L, RPS6KA5, RRM1, RRM2, RUVBL1, S100A8, S100B, S1PR1, SALL2, SAR1B, SCARF2, SCD5, SDC1, SELP, SEMG1, SERPINE2, SETX, SFI1, SGCA, SGPL1, SHROOM3, SIK1, SIN3A, SINHCAF, SKI, SLC45A3, SLC6A18, SLC8A1, SLC9C2, SLFN11, SLITRK5, SLX9, SMAD3, SMAP1, SMARCD1, SMG1, SMO, SNTA1, SNW1, SOSTDC1, SOX11, SPDL1, SPIN3, SPINK2, SPINK9, SPOCK1, SPOCK2, SPRED1, SRCIN1, SREBF2, SRP14, ST6GALNAC6, STARD13, STAT3, STAT6, STBD1, STOML2, STXBP5L, SUCLG1, SULF2, SUSD2, SYBU, SYT4, SYT5, TAB3, TAC4, TAF10, TARS2, TASOR, TBX20, TERF2, TGFB1, TGFBR2, THBS1, THY1, TIFAB, TLR7, TMEM150B, TMSB4X, TP53, TP53INP1, TPCN1, TRAF6, TRPV4, TSC1, TSG101, TUBB2B, TYROBP, UBC, UBE2D1, UBE2L3, UBE2N, UBR2, UCHL5, UFL1, UGT3A2, UHRF1, ULK2, USP9X, VAV1, VEGFB, VGF, VIM, VPS33B, VSTM2A, WAPL, WNT16, WNT7A, WNT8A, XPA, XPC, XPR1, YBX2, ZC3H12A, ZC3H3, ZCCHC12, ZNF335, ZNF540
Column: bt-30-1-98-supple2.xlsx-GO_BP-Unnamed_261

Genes (503): AARSD1, ABCB1, ABL1, ABR, ACACA, ACE, ACLY, ACTL6A, ACTN2, ACVRL1, ADIPOR1, ADRB2, ADRB3, AGTR1, AIFM3, AKR1B10, AKT1, ALK, ALOX12, ALPL, AMN1, APOE, APPL1, APRT, ARFGAP3, ARHGAP10, ARHGDIG, ASPM, ASTE1, ASXL1, ATG5, ATP1A1, ATP6V0E1, ATP6V1E1, ATXN3, AUTS2, AZU1, B2M, B4GALNT1, BAD, BAK1, BBS7, BCL10, BCL2, BCL3, BFSP1, BHMT2, BMP15, BMP2, BMP7, BYSL, CACNA1H, CACNA2D1, CACNA2D2, CACNB3, CACNG4, CALR, CASK, CAV1, CCL2, CCL21, CCND1, CCT6A, CD180, CD28, CD40LG, CDC42, CDK1, CDK5R1, CDK5R2, CDK5RAP3, CERS3, CHMP1B, CHMP2A, CHORDC1, CHP2, CLEC4D, CLEC4E, CNOT12, CNOT4, CRYAB, CSNK1G1, CSTB, CTF1, CTTN, CUL2, CX3CL1, CXCR2, CYP11B2, CYP1B1, CYRIB, DAB2IP, DCK, DDR1, DDX49, DEFA3, DIAPH1, DLL1, DLX2, DLX5, DMRTC2, DNAH5, DNAJB1, DNAJB9, DNASE1L3, DNMT3B, DRD4, DUSP5, DVL1, DYNLT2B, E2F4, E2F7, EDN2, EEA1, EEF1E1, EFNB3, EGF, EGFR, EGR1, EGR2, EGR3, EIF3A, ELANE, ELK1, ELOVL7, EPHB1, ERCC4, EXOSC9, EYS, EZR, F2R, FABP12, FAM170B, FAM20C, FBH1, FBXO11, FCHSD1, FER, FGD1, FGF20, FGR, FKBP1B, FKBP8, FLI1, FN1, FNTA, FOXA3, FOXC2, FOXF1, FOXO1, FOXO3, FPR3, FUCA2, FZD5, FZD6, GAB1, GABRB2, GATA1, GBP1, GBP2, GBX2, GCG, GET3, GFUS, GK5, GLI2, GLIS2, GPD1L, GPRASP3, GPRC5B, GPS1, GRB2, GREM1, GRIK4, GRIN1, GRIN2C, GRM5, GSK3B, GUCA1A, H4C11, HCFC1, HCK, HCLS1, HDAC10, HDGFL3, HECW1, HEG1, HIPK2, HMGA2, HMGB1, HOXA2, HOXA5, HP, HSD17B4, HSP90AA1, HSPA1A, HSPA2, HSPA5, HYAL3, ICAM1, ICAM3, IDH1, IFI6, IFT20, IGL, IL10, IL12RB1, IL13RA2, IL1B, IL2, IL21, IL6, ING2, INPP5K, INS, ITCH, ITGB1BP1, ITPR3, JAK2, JMJD6, JPH2, KANK2, KARS1, KCNA1, KCNC3, KCNK2, KCNK4, KIF5B, KLHL3, KMT2E, KRAS, KRTAP20-1, LAMP2, LGMN, LIF, LIPN, LITAF, LMNA, LMTK2, LOX, LPAR1, LRP2, LY6G6D, MAD2L1, MAOB, MAP2K4, MAP3K1, MAP3K5, MAP6, MAPK1, MAPK3, MAX, MEF2C, MEF2D, MEPCE, MGME1, MID1IP1, MIDN, MLC1, MMP9, MR1, MRPL49, MSX1, MT-CO2, MT1G, MTM1, MUC16, MYB, MYCL, MYDGF, MYF6, MYH9, MYO10, NAPEPLD, NDUFS2, NDUFV3, NEB, NEK10, NEUROD2, NEUROG1, NEUROG3, NEXN, NGEF, NHERF1, NLRP10, NLRP12, NLRP2, NMD3, NOD2, NOL8, NOS3, NOTCH1, NOTCH2, NPPA, NPR2, NQO1, NR6A1, NRP1, NSMCE2, NUP205, OGG1, OMG, OPRK1, OR4X1, P2RX5, P2RX7, P2RY11, PAK1, PAK3, PAM, PARP10, PASK, PCCB, PCIF1, PDGFB, PDHA1, PDLIM7, PEA15, PFKFB2, PFN3, PHF8, PHOX2B, PIAS2, PICALM, PINX1, PLA2G6, PLCH1, PLN, PLRG1, PLTP, PML, PMM2, PMS2, PNP, POLA2, POLD1, POLR2A, PPAT, PPHLN1, PPME1, PPP1R16B, PPP1R2C, PPP2CA, PPP3CB, PRAMEF10, PRDX1, PRELID1, PREPL, PRKACA, PRKCB, PRKCE, PROX1, PSMA5, PSMD1, PTCH1, PTGS2, PTK2, PTPN11, PTPN23, PTTG1, PWP2, PYGO1, RAB11FIP3, RAB26, RAB3GAP1, RAB3GAP2, RAB44, RAP2A, RARRES2, RASD2, RBBP5, RELA, RET, RFPL1, RGCC, RHOB, RHOT1, RHOT2, RIT2, RNF112, RNF149, RNF185, ROMO1, RP1, RPL18, RPL18A, RRP1, RTN4RL2, RUFY4, RYK, S100A9, SAFB, SAMHD1, SAMSN1, SCART1, SEMA3E, SEMG2, SERPINB8, SERPINH1, SET, SGCD, SGMS1, SGTA, SHTN1, SIRPG, SIRT1, SIRT2, SLC25A6, SLC2A8, SLC30A7, SLC30A8, SLC38A5, SLC9A1, SLC9A9, SLC9C1, SLCO4C1, SLIT2, SMAD3, SMAP1, SMC1A, SMG6, SOD1, SORT1, SOX9, SPOCK1, SPTBN4, SRC, SRI, SRP19, SSBP4, SSC5D, STAR, STAT5A, SUCLA2, SYAP1, SYT17, TACR2, TAS2R42, TATDN1, TBC1D19, TBC1D9, TBXT, TCL1A, TDO2, TERT, TET1, TEX19, TFDP1, TGFB3, TGIF2, THBS1, TIMELESS, TLR3, TLR4, TLR8, TMEM258, TNF, TNFRSF11B, TNFRSF14, TNFSF11, TNIK, TPR, TRIM35, TRIM37, TRPV1, TSC1, TSPYL5, TTBK2, TTK, TUT4, TYMP, UBASH3A, UBE2D2, UBE2N, UBE2S, UBN1, UMOD, UNC5B, UNC5CL, UNG, USF1, VCAM1, VIL1, VIP, VPS28, VPS35, VSTM5, WDR1, WHRN, WNK2, WNT2, WNT8B, WWTR1, XAB2, XCL1, XYLB, YBX2, YWHAH, YY1, ZBTB7B, ZEB2, ZFP36L2, ZFP57
Column: bt-30-1-98-supple2.xlsx-GO_BP-Unnamed_262

Genes (494): AACS, AATF, ABCA4, ABCB4, ABL1, ACACB, ACADL, ACOX1, ACTN4, ADGRG1, ADPRM, ADRB3, AGA, AGER, AGT, ALOX12, ANO6, AP3D1, AP3M1, APOA1, APOBEC1, APOD, ARHGAP28, ARMC8, ARPIN, ARRB2, ATG14, ATP1A2, ATP2A2, ATP5F1B, ATP6V1G1, ATP7A, AURKAIP1, BAD, BBC3, BCL2, BCL2L1, BCL3, BET1L, BGLAP, BMP8B, BTRC, C2CD2L, C3, CACNA1F, CACNB1, CACNB4, CADM4, CAMK4, CAPN12, CARD9, CARTPT, CASK, CASP8, CASTOR2, CAT, CBR3, CCL24, CCN2, CCN3, CD200, CD40, CD44, CD80, CDA, CDC42, CDC42SE1, CDC6, CDK19, CEACAM6, CELSR3, CEP295, CHD7, CHMP4C, CHRNA9, CLDN18, CLSPN, CNKSR3, CNOT7, CNST, CPNE6, CRTC3, CTSB, CUL1, CX3CL1, CX3CR1, CXCR2, CYBA, DAPK2, DAZAP1, DCN, DCP1B, DDX56, DEFA4, DHX36, DISP3, DKK1, DLX1, DLX3, DMRTC2, DNAH6, DNASE2, DNM3, DOCK1, DROSHA, DTD1, DUSP6, DVL2, E2F5, EDEM2, EDN3, EFNA1, EGFR, EGR2, EIF2AK2, EIF2B1, EIF2B4, EIF3B, EIF4E3, EME2, ENPP3, EPHA8, EPO, EPPK1, ERCC3, ESR1, EZR, F2RL1, FAAH2, FBXO7, FBXO9, FBXW8, FES, FFAR4, FGA, FGF8, FLNA, FOXO1, FOXO3, FYN, FZD2, G6PC1, GABRB3, GALR2, GAMT, GATA2, GBA1, GBP2, GBP3, GCSAM, GDAP1, GFRAL, GIGYF2, GLI3, GLP1R, GNG2, GPAM, GPC3, GPER1, GPS2, GPX1, GRB7, GRHL3, GRIK5, GRIN2A, GRIN2D, GSG1L, GSK3B, GSN, GSTM2, GSTO1, GTPBP10, GUCA1B, H4C3, HAMP, HAND1, HAP1, HCAR2, HCLS1, HDAC4, HECW1, HIP1R, HIRA, HMGB1, HMGB2, HORMAD1, HOXA7, HPCA, HSP90AA1, HSP90AB1, HSPA1B, IDI1, IFNA2, IFNE, IGF2, IGLL1, IL10, IL12A, IL15, IL1B, IL1R1, IL2, IL20RB, IL33R, IL6R, IL7, INHA, INSR, ITGA4, ITPR3, ITSN1, JAK2, KANK2, KCNA5, KCNC4, KDM6B, KIF24, KIF4A, KISS1, KIT, KITLG, KLF4, KLHL10, KMO, KRTAP20-2, KRTAP24-1, LACRT, LAMA5, LARP4B, LATS1, LCN2, LDB1, LDLRAP1, LEPROT, LIG4, LIN7C, LPAR3, LRP2, LRP4, LRTM1, LSM3, LYN, MAD1L1, MAEL, MAGT1, MAN2A2, MAOB, MAP2K1, MAP2K4, MAP3K3, MAP4, MAPK3, MAPKAP1, MAPT, MBIP, MDM2, MEIS1, MELK, MIF, MLH1, MOGS, MRTFB, MSTN, MT-CO3, MT1HL1, MTF2, MTNR1B, MUC1, MUSK, MUSTN1, MYADM, MYB, MYCBP2, MYO1C, MYO1G, MYO5A, MYOC, MYOF, NAA10, NCK1, NCKAP1L, NCMAP, NDUFS1, NDUFS3, NDUFS6, NEUROG1, NF1, NLGN3, NMT1, NOD2, NOX4, NPAT, NPHS1, NPM1, NPPB, NTSR1, NUP210, OBSL1, OPA1, OPHN1, OPN1LW, OPRL1, OR2Z1, OSBPL2, P2RX7, P4HA1, PALM, PARP1, PAX8, PAXX, PCID2, PCK1, PCM1, PCSK9, PDE4B, PDE5A, PDE6D, PDGFA, PDHA2, PEBP1, PENK, PER2, PEX14, PFKL, PHF23, PHLDB2, PIAS1, PIGB, PIK3CA, PILRB, PINK1, PML, PMPCA, POLA1, POLG, POPDC3, PPIL3, PPP2CB, PRAG1, PRDM1, PRDM16, PRKACA, PRKACB, PRKCD, PRKN, PRKX, PROK2, PSEN1, PSMA1, PSMA6, PSMD2, PTAFR, PTBP1, PTEN, PTGES2, PTH1R, PTHLH, PTPN18, PYCARD, QDPR, RAB19, RAB34, RAB37, RAD21, RAD9B, RAP2B, RBBP7, REC8, RELN, RET, RIPK2, RNF175, RNF180, RNF8, ROBO1, ROCK1, RP2, RPGR, RPL18A, RPL19, RPL36, RTKN2, RTN4, RTN4RL2, RUVBL1, RYBP, S100A12, S1PR1, SAA1, SALL1, SAXO6, SCP2D1, SDC4, SELENON, SEMA3B, SEPSECS, SERPINB9, SETD2, SETDB2, SHANK1, SHOC2, SIN3A, SIRT1, SIRT2, SLC22A6, SLC25A32, SLC27A1, SLCO1C1, SLCO4C1, SLIT2, SMTN, SNCAIP, SNW1, SOCS3, SOHLH1, SOX15, SOX9, SPARC, SPATA31A7, SPDYA, SPINK8, SPP1, SPRED2, SPTBN4, SRF, SRGN, SRP54, SRPK1, ST6GALNAC3, STAC, STAT1, STAT5B, STK11, STX7, STXBP6, SULF1, SYNE1, SYNJ2BP, TAB2, TBC1D2, TBX1, TERF2IP, TFDP2, TGFB1, TGFBR1, TGM2, TH, THEMIS, THRSP, TIE1, TIPARP, TLR4, TMEM237, TMIE, TNFSF4, TNIP2, TNKS2, TNRC6B, TOR1A, TP53BP1, TRABD2B, TRIM11, TSC1, TUBB, TYW2, UBE2D3, UBE2V1, UBR2, UPK3A, USO1, USP2, UVRAG, VAPB, VCAM1, VEGFA, VEGFD, VILL, VPS11, VPS52, VSNL1, WAS, WDR82, WNT10B, WNT11, WNT3A, WNT5A, XIAP, XKR6, XRCC6, YTHDC1, ZKSCAN3, ZNF675, ZP4, ZRANB3
Column: bt-30-1-98-supple2.xlsx-GO_BP-Unnamed_263

Genes (494): ABAT, ABCA12, ABL1, ABRAXAS1, ACTA1, ACTN3, ACVR1, ADAMTS16, ADRB2, AGER, AGL, AGTR2, AGTRAP, AHSG, AIMP1, AKR1B1, ALDOA, ALOX5, ALPK3, AMIGO1, ANKFY1, ANKLE2, ANKRD17, ANXA1, AOC1, APEH, APOA1, APOA2, APOC2, APOE, APP, AQP1, ARF1, ARG2, ARHGEF5, ARHGEF7, ARL3, ASAP1, ASCL1, ASXL1, ATF3, ATOH8, ATP1A1, ATP1A2, ATP8B2, ATXN2, ATXN3, AUTS2, AXIN2, AXL, BAAT, BABAM1, BAX, BCAR1, BCL2, BCL2L2, BCL6, BCR, BDKRB1, BGLAP, BIRC7, BLM, BMAL1, BMP6, BMPR1A, BNIP3, BPIFA1, BRAF, BRCA2, C14orf39, C9orf72, CACNA1A, CACNB2, CACNG1, CADPS, CALM2, CALR, CAMK2A, CAMKMT, CAND1, CAV2, CCR2, CD209, CD74, CD86, CDC14B, CDC20, CDC42SE2, CDHR1, CELSR2, CHD7, CHFR, CLCC1, CLEC12B, CLEC4G, CLIC4, CNIH3, CNOT9, CPSF2, CPTP, CRYAA, CRYZ, CSNK1A1, CUL9, CXCL12, CYFIP1, CYP17A1, DCTD, DDRGK1, DDX41, DEFA5, DEFB109B, DEFB114, DGUOK, DIAPH1, DICER1, DLG1, DLX5, DNAH8, DNAI1, DNAJB1, DNM2, DOCK1, DUSP7, E2F6, ECE1, EDN1, EDNRA, EFNA2, EGR1, EGR3, EHD2, EIF2AK3, EIF2B3, EIF3C, EIF3F, EIF4E, EIF6, ELMOD1, ELP4, EPHA2, EPHX2, ERCC1, ERCC6, ESR2, ETV1, EXOC3L4, F3, FADD, FBN1, FBXO25, FFAR4, FGA, FGB, FGF13, FGF19, FGF21, FLT4, FNIP1, FOXF2, FOXO3, FOXP3, FPR1, FUCA2, GAA, GABRB1, GABRG2, GADD45A, GAK, GAL, GAL3ST1, GALNT11, GAPDH, GAS2, GATA3, GBP1, GCH1, GLRX, GLUL, GNL3, GPATCH3, GPRC5A, GPS1, GPX1, GRB10, GREM1, GRIN1, GRIN2B, GRM1, GRN, GTF2I, GUCY2F, H4C8, HAO1, HAP1, HBEGF, HDAC1, HELB, HMGB2, HMGB3, HNRNPD, HOMER1, HOXB1, HOXB3, HPRT1, HR, HSD3B7, HSP90AB1, HSP90B1, HSPB1, IFIH1, IFRD1, IFT122, IFT172, IFT20, IHH, IKBKE, IL10, IL12A, IL12B, IL18, IL1RAP, IL23R, IL33, IL7, IL9, ILK, INHBA, INPP5F, INSRR, IRS2, IRX3, ISY1, ITGA8, KANK1, KAT2A, KCNA1, KCTD6, KDM5A, KIF1B, KIT, KLF11, KRTAP21-1, KRTAP27-1, L1CAM, LAT2, LEP, LGALS3, LHX2, LIMK1, LMTK2, LMX1B, LOC102724971, LPIN3, LRP6, LY96, MAN2C1, MAP2K5, MAP3K4, MARK1, MAS1, MATN2, MB, MDK, MDM4, MIF, MLH1, MOS, MPC2, MSH6, MSTN, MT-CYB, MUC1, MYC, MYO1C, MYO7A, MYOC, MYOD1, NBL1, NCK2, NDUFV1, NEURL1, NEUROG3, NF2, NFATC4, NFE2L2, NLN, NOP14, NOS3, NOX5, NPM1, NPPA, NPPC, NPR1, NPY2R, NR1H4, NUP188, NUP43, OCRL, OR10H5, OR56A5, OR56B1, OR5D13, OSTN, OTX2, OXT, P2RY1, P4HB, PAK1, PAK3, PAQR3, PAWR, PCK1, PDGFRB, PDHB, PDP2, PDPK1, PFKM, PFN2, PGC, PHB1, PHIP, PID1, PIK3CB, PIP5K1A, PITPNA, PIWIL2, PLAA, PLEKHF1, PNLIP, POLB, POLH, PPP1R1B, PPP1R9A, PPP2R1A, PPT1, PRAG1, PRDM16, PRKAR1A, PRKCG, PRLH, PROX1, PRTN3, PSMA2, PSMA7, PSMD6, PSTPIP2, PTGDR, PTGER4, PTGIS, PTH1R, PTPN22, PTPN6, PTPRC, PXN, PYCARD, RAB20, RAD51, RANGRF, RBM15B, RBM22, RCN1, RDX, REG1A, RHOBTB3, RHOC, RHOQ, RIMS2, RIPK4, RNASEL, RNF180, ROBO2, RPL11, RPL19, RPL21, RPL5, RTF1, RUVBL1, SAA1, SARM1, SCARA5, SCFD1, SCN5A, SDC1, SEMA4A, SEMA5A, SEMA5B, SERPINB10, SERTAD2, SFRP1, SGCB, SH3GLB1, SH3KBP1, SHANK2, SHH, SIAH1, SIN3B, SKIC8, SLC17A7, SLC25A12, SLC2A12, SLC41A1, SLC6A8, SLC7A5, SLC9C1, SLIT2, SLITRK6, SMOC1, SNW1, SNX13, SNX5, SPAAR, SPDYA, SPP1, SRC, ST8SIA4, STAB1, STAT2, STAT3, STIM1, STING1, STMN3, STXBP1, SUFU, SULF2, SULT1E1, SUN1, SUN2, SVIP, SYK, SYT11, TAS2R39, TBX6, TCEAL7, TEKT2, TGFB1, TGFB3, THBS1, TICAM2, TIMM13, TK1, TKFC, TLR9, TMED6, TMEM129, TMEM175, TMEM201, TNF, TNFRSF11B, TNFSF13, TNRC6A, TPM1, TRAF6, TRAT1, TRH, TRIAP1, TRIM14, TRIM8, TRIP13, TSC2, TSPO, TTYH2, TWIST1, TXNDC17, UBE2L6, UBE2N, UBR1, UCP2, USP2, USP49, USP8, VAMP2, VANGL2, VCP, VEGFA, VEGFB, VWA2, WASHC2C, WDR74, WNK1, WNT11, WNT4, WNT6, WRN, XIAP, XRN1, YBX1, YBX3, YWHAB, ZFP91, ZNF706, ZNRF4, ZRANB3, ZSWIM2
Column: bt-30-1-98-supple2.xlsx-GO_BP-Unnamed_264

Genes (496): AATF, ABCA13, ABCC8, ABHD17B, ACOX2, ACTN3, ACTR5, ACVRL1, ADAM17, ADPRH, AGER, AGXT, AHNAK, AKAP6, ALDH1A1, ALDOA, ALG8, ALOX5AP, ANKRD17, APOA4, APOC3, AQP6, AQP9, ARCN1, ARHGAP36, ARHGEF40, ARL13B, ARL6, ARPIN, ASAH2B, ATF4, ATP1B1, ATP2A1, ATP2B4, ATP5F1A, ATP6V1E2, ATP8A2, ATR, BCAN, BCL11B, BDKRB2, BDNF, BECN1, BIRC5, BLOC1S6, BMP10, BMPR1B, BRAF, BRDT, BRK1, BST1, BST2, CACNA1C, CACNB3, CADM1, CAMK1D, CAMK2D, CARD11, CARD8, CARD9, CARS1, CATSPERD, CAV3, CBARP, CCL1, CCT5, CD14, CD6, CD68, CD74, CDC14A, CDC25C, CDC6, CDK1, CDK5RAP1, CDS2, CEACAM1, CHIA, CHMP3, CLIP3, CLN8, CLTRN, CNKSR3, CNOT6L, COG7, CRBN, CSNK1D, CTNNA3, CTNS, CWC22, CXCL8, CYFIP1, CYP19A1, DCP1B, DDC, DDHD2, DDIAS, DDT, DEFA6, DHFR, DHRS3, DIO2, DIO3, DKC1, DLG2, DLX6, DNASE1L1, DNMT1, DPP4, DPYSL3, DUSP5, DUSP8, DYNC1LI2, E2F1, E4F1, EDNRB, EFNA3, EGFR, EIF2B2, EIF3D, EIF4E, EIF4EBP1, EIF6, ENTPD7, EREG, ERG, ERO1A, ETV5, EXOSC4, EZH2, FAM9A, FBXO24, FER1L5, FGB, FGF1, FGR, FKBP2, FLCN, FLNA, FOLR1, FOXC1, FPR2, FSTL4, FURIN, FZD2, G6PD, GALC, GART, GAS1, GBA1, GBP1, GBP2, GCKR, GDF15, GDNF, GH1, GNA15, GNAI2, GPAM, GPD1L, GPRC5B, GPX1, GRB2, GRIN1, GRIN2A, GRIN2C, GRM4, GSTM2, GTF2H2, GYG2, H3C7, H4C2, HADH, HAMP, HAND2, HCFC2, HCK, HDAC2, HEATR1, HIP1, HMGN1, HMOX1, HNRNPL, HOXA9, HOXB2, HPGD, HSP90AB1, HSPA1A, HSPG2, HUS1, ID2, IDE, IFI16, IFI6, IFNB1, IFT122, IFT54, IFT70A, IGF1, IKBKB, IL10, IL12A, IL15, IL16, IL1B, IL1RN, IL2, IL4, ILDR2, ILK, INHBB, INS, IRX1, KAT2B, KCNA5, KCND1, KCNJ2, KDM3A, KDM6B, KIF3B, KIFC2, KLK7, KRAS, KRTAP21-2, LCN2, LEPR, LGALS12, LGALS9, LGR5, LIN28A, LMAN1, LPIN1, LPIN2, LRP2, LRP5, LSM10, LYN, MAGOH, MAN2A1, MAP2K1, MAP3K13, MAP3K5, MAP3K9, MAPK8IP3, MC1R, MCC, MCF2, MDM2, MEN1, MESP1, MGAT4D, MIIP, MILR1, MINAR1, MMP14, MNAT1, MPDU1, MPP7, MRGPRX1, MRPS16, MT-ND4, MTA1, MTHFD1L, MTOR, MUL1, MYC, MYH9, MYMK, MYO5A, MYOG, MZT1, NAB1, NCAPD3, NCAPH, NDUFS4, NECTIN4, NEFH, NENF, NEUROD1, NEUROG1, NFE2L1, NFKBIZ, NGF, NHS, NIPBL, NLE1, NLGN3, NLRC3, NMNAT1, NPHP3, NPNT, NPPB, NPR2, NR1H4, NRCAM, NRK, NRXN3, NSD2, NT5E, NTN1, NUBP1, NUF2, OPRM1, OR2L13, OR5D16, OR5T1, OR8G3, OXTR, P2RY4, PAFAH1B1, PAG1, PALM, PATL2, PAX2, PCK2, PCYT1B, PDE11A, PDE4D, PDIK1L, PDP2, PFKP, PHIP, PHLDA2, PHLDB2, PIK3C3, PIK3R2, PIK3R4, PIWIL2, PLA2G1B, PLAC8, PLCB1, PLEKHG5, PLPP3, PLXNA3, PLXNA4, PODXL, POLD1, POLL, POMC, POMK, PPP2R1B, PRDM15, PRKCD, PRKCQ, PRKN, PRKX, PRR5L, PSEN1, PSMA3, PSMA6, PSMB1, PSMD3, PSME4, PSTPIP1, PTEN, PTGS2, PTK2, PTP4A2, PTPN11, PTPN18, PXN, RAB17, RAP1A, RBM11, RC3H2, RCN3, RCVRN, RDX, REG1B, RGCC, RGN, RGPD8, RGS9, RHBDD3, RHOU, RIOK3, RND2, ROCK1, RP1, RPL11, RPL21, RPL22, RPL26, RPS6KA5, RSAD2, RSU1, SCART1, SCGB1A1, SCMH1, SDC2, SEC13, SEC14L1, SELENOK, SEMA3F, SENP6, SERPINA1, SERPINE3, SERPINI1, SET, SETMAR, SFRP1, SFRP2, SGCD, SHANK1, SIDT2, SIRT1, SLC11A1, SLC25A39, SLC30A5, SLC35D3, SLC36A3, SLC4A7, SLC8A1, SLF1, SLIRP, SMAD4, SMC5, SMPD3, SNPH, SOD1, SOX13, SPAG8, SPPL2A, SREBF1, SRF, SRP68, STAP1, STRA6, STX11, STXBP3, STYXL1, SULT1A2, SUMO2, SUZ12, SYBU, SYNPO2L, TAC4, TACO1, TAS2R40, TBK1, TBX3, TEAD2, TFEB, TGFB1, TGFBR2, THUMPD2, TIAM1, TIMELESS, TIMM10, TIMP2, TLR2, TMCO1, TMEM38A, TNFAIP1, TNFSF14, TNFSF4, TOM1L2, TP73, TRIB2, TRIM56, TRIM58, TRIM67, TRMT11, TRPC1, TRPC4, UBAC2, UBE2B, UBE2T, UBE2U, UBE2V1, UBE4A, UBXN4, UGGT1, UPP1, UTP23, VASH1, VCX, VEGFC, VIL1, VPS11, VPS25, VPS35, WDPCP, WFS1, WNK2, WNT2B, WNT5A, WNT7A, WWTR1, XPA, YWHAE, ZAP70, ZFAND6, ZNF385B, ZNF423, ZNHIT6
Column: bt-30-1-98-supple2.xlsx-GO_BP-Unnamed_265

Paper: PMC8724844 (part 82 of 138)
